Source: Rummagene, which extracts columns of genes from supplementary tables. Genes are given as human symbols even where the study used another organism, and not in the table's order.

Genes (8): CREB1 MEF2C MEF2D NR4A1 NR4A2 NR5A2 SF1 SOAT1
Column: ijms-23-13153.nxml--Unnamed_0
Caption: direct comparison of the significance (or strength) of the transcription factor/kinase cooperation (summarized in **Table 1**)  Transactivation potential of transcription factors by different kinasesbZIPCREBC/EBPβNuclear receptorsCOUP-TFIINUR77NURR1NOR1SF1LRH1MADS boxMEF2CMEF2DGATASTAT

Paper: PMC9658689
